Paper: PMC13773457
Source: Rummagene, which extracts columns of genes from supplementary tables. Genes are given as human symbols even where the study used another organism, and not in the table's order.

Column: v1.xml-Table_2-Marker
Genes (5): PRF1 TIGIT HAVCR2 LAG3 FCGR3A

Column: medi-105-e51624-s005.docx-0-Gene
Genes (16): NKG7 LAG3 CCL5 GNLY FCGR3A GZMK GZMB KLRK1 FOXP3 CD8A GZMH PRF1 IFNG TIGIT CTLA4 GZMA

Column: medi-105-e51624-s006.docx-0-Gene
Genes (5): NKG7 GZMB GZMA PRF1 GNLY

Column: medi-105-e51624-s007.docx-0-Gene
Genes (14): CTLA4 PDCD1 LAG3 GZMK TIGIT FOXP3 IFNG HAVCR2 CCL5 GZMA GZMB GNLY NKG7 PRF1
